Paper: PMC10559921
Gene lists read by software from the paper's tables and supplementary files (Rummagene). Names were converted to human gene symbols, whatever the organism studied; row order is not kept.

Column: main.nxml--Gene_symbol
Caption: were found to cosegregate in all the patients but not in the non-patients (see **Table 2**)  Cosegregated gene mutations in available patientsEMC3NCAPHPEX13RNF213SLC43A2
Genes (5): EMC3, NCAPH, PEX13, RNF213, SLC43A2
